Paper: PMC4482056
Source: Rummagene, which extracts columns of genes from supplementary tables. Genes are given as human symbols even where the study used another organism, and not in the table's order.

Column: supp_gkv125_nar-02547-met-g-2014-File013.docx-0-Gene_Name; supp_gkv125_nar-02547-met-g-2014-File013.docx-1-Gene_Name
Caption: SUPPLEMENTARY DATA
Genes (15): SRC, FOS, EIF5A2, CCNE1, HSPA1A, E2F1, SP1, CXCR4, TP53, CTNNB1, BID, APC, BAX, SMAD3, ERBB2

Column: supp_gkv125_nar-02547-met-g-2014-File013.docx-1-Score_5
Caption: SUPPLEMENTARY DATA
Genes (7): KISS1R, SYDE2, LIPE, CAPN5, GATA5, FSHR, NLRX1
